Gene lists read by software from the paper's tables and supplementary files (Rummagene). Names were converted to human gene symbols, whatever the organism studied; row order is not kept.

Genes (24): AAAS, AARD, ABCA4, ABCB1, ABCC1, ABCC12, ABCC3, ABCF1, ABHD12B, ABHD16A, ABO, ACAD11, ACAD8, ACAN, ACSF2, ADAM12, ADAMTS4, ADH1A, ADORA2B, AFAP1L2, AFF3, AFF4, AFG1L, AGAP6
Column: NIHMS1526297-supplement-2.pdf-0-Symbol
Caption: I gene expression was also observed in this expanded cohort (Supplementary Figure 4d and **Supplementary Table 1**)

Genes (26): AGO3, AGO4, AKAP1, AKAP4, AKR1B1, ALDH1A2, ALDOC, ALG11, ALK, ALMS1, ALPK1, ALPK3, ANAPC15, ANGPT4, ANGPTL4, ANKK1, ANKRD28, ANKRD34B, ANKRD65, ANKZF1, ANO4, ANXA2R, AOC3, AP1S3, AP5B1, APIP
Column: NIHMS1526297-supplement-2.pdf-1-AGER
Caption: I gene expression was also observed in this expanded cohort (Supplementary Figure 4d and **Supplementary Table 1**)

Genes (27): AREG, ARFGEF1, ARFGEF3, ARHGAP26, ARHGAP29, ARHGEF25, ARL10, ARRB2, ARSB, ARSI, ART4, ASAP1, ATAT1, ATF3, ATF6B, ATG16L2, ATP10B, ATP11A, ATP13A5, ATP2A2, ATP4A, ATP5F1A, ATP6V0A2, ATP6V1B1, ATP7B, ATRN, MT-ATP8
Column: NIHMS1526297-supplement-2.pdf-2-APOA4
Caption: I gene expression was also observed in this expanded cohort (Supplementary Figure 4d and **Supplementary Table 1**)

Genes (28): ARMH1, AVPR1A, AZIN2, B4GALT5, BABAM2, BACC1, BAG6, BAMBI, BAZ2A, BBS4, BEND3, BEND5, BEST3, BHLHE22, BHLHE41, BHMT2, BNIPL, BOD1, BRI3BP, C10orf88, C11orf21, C11orf87, C12orf56, C14orf93, C17orf107, C1orf116, C1orf162, CZIB
Column: NIHMS1526297-supplement-2.pdf-3-ATXN1
Caption: I gene expression was also observed in this expanded cohort (Supplementary Figure 4d and **Supplementary Table 1**)

Genes (28): C1QTNF9B, C3, C4orf36, C5, C5orf63, C6orf136, C7, CA3, CABP7, CABS1, CACNA2D4, CADM2, CAPN13, CAPN9, CARTPT, CASP1, CATSPERB, CBL, CBLN2, CCAR1, CCDC110, CCDC144A, CCDC167, DEMA1, ECRG4, S1PR3, ZNG1B, ZNG1E
Column: NIHMS1526297-supplement-2.pdf-4-C1orf54
Caption: I gene expression was also observed in this expanded cohort (Supplementary Figure 4d and **Supplementary Table 1**)

Genes (27): CCDC68, CCHCR1, CCL25, CCNDBP1, CCNI2, CCNL1, CCR7, CCS, CCT6B, CCZ1B, CD163L1, CD226, CD300LB, CD34, CD37, CD8B, CDC26, CDC42BPG, CDH17, CDH4, CDH5, CDK3, CDK5RAP1, CDK5RAP3, CDK7, CDON, CEACAM1
Column: NIHMS1526297-supplement-2.pdf-5-CCDC17
Caption: I gene expression was also observed in this expanded cohort (Supplementary Figure 4d and **Supplementary Table 1**)

Genes (27): CEP72, CEP95, CERS5, CES5A, CFAP69, CFB, CFDP1, CFI, CFLAR, CHD8, CHKB, CHN1, CHRNA1, CHRNA9, CHSY3, CIART, CLCA4, CLCN3, CLDN6, CLEC18B, CLEC18C, CLIC1, CLIC6, CLIP4, CLK2, CLN8, CLVS2
Column: NIHMS1526297-supplement-2.pdf-6-CENPV
Caption: I gene expression was also observed in this expanded cohort (Supplementary Figure 4d and **Supplementary Table 1**)

Genes (28): CNOT10, CNOT3, CNPY1, CNTN2, COASY, COBLL1, COG4, COL11A2, COL1A1, COL4A3, COL5A1, COL6A5, COL6A6, COL7A1, COL9A3, COLEC12, COMMD2, COMMD3, COMMD7, COQ10A, COQ5, COQ8A, COX4I1, COX5A, COX6B1, COX7A2L, CPA2, CPN2
Column: NIHMS1526297-supplement-2.pdf-7-CLYBL
Caption: I gene expression was also observed in this expanded cohort (Supplementary Figure 4d and **Supplementary Table 1**)

Genes (26): CPNE3, CPT1B, CREB3L1, CREB3L4, CRIP3, CRTAP, CRTC3, CRYBB1, CRYGS, CSF3R, CSPG4, CSRNP1, CSRP1, CTNNBL1, CTSK, CUTA, CWC25, CXorf38, CYB5R2, CYP26C1, CYP2D6, DBT, DCTN5, DCXR, DDIT4, DDR2
Column: NIHMS1526297-supplement-2.pdf-8-CPNE1
Caption: I gene expression was also observed in this expanded cohort (Supplementary Figure 4d and **Supplementary Table 1**)

Genes (27): DDX39B, DDX56, DEGS1, DENND1A, DGKB, DGKI, DHPS, DHRS1, DHRS9, DHX16, DHX57, DIO2, DLC1, DLGAP1, DLL4, DMGDH, DMRT3, DMRTA1, DNAI1, DNAJB1, DNAJB14, DNAJC11, DNAJC4, DNAJC7, DPF3, DPP8, DPPA2
Column: NIHMS1526297-supplement-2.pdf-9-DDX19A
Caption: I gene expression was also observed in this expanded cohort (Supplementary Figure 4d and **Supplementary Table 1**)

Genes (27): DRG1, DROSHA, DSEL, DUSP3, DUSP5, DYNC1H1, EAF1, ECHS1, EDC4, EEF1G, EEF2, EGFL8, EGFLAM, EGFR, EHMT2, EIF2AK3, EIF2B4, EIF3F, EIF3G, EIF3K, EIF3L, EIF6, ELAC1, ELMOD3, ELP1, EMC1, MIDEAS
Column: NIHMS1526297-supplement-2.pdf-10-DRD1
Caption: I gene expression was also observed in this expanded cohort (Supplementary Figure 4d and **Supplementary Table 1**)

Genes (25): EMILIN2, EML2, EMP1, EMX2, ENTPD5, ENTREP2, ERCC4, ERGIC3, ERICH2, ERO1A, ESR1, ETV1, ETV3L, EXOSC10, EXOSC7, EYA2, F13A1, F2RL2, FAM114A1, FAM156B, FAM162A, FAM162B, FAM163A, FAM193B, PABIR3
Column: NIHMS1526297-supplement-2.pdf-11-EMC9
Caption: I gene expression was also observed in this expanded cohort (Supplementary Figure 4d and **Supplementary Table 1**)

Genes (26): CEP20, FAM216A, FAM219B, FAM221A, FANCG, FANK1, FASTKD1, FBL, FBXO33, FBXW2, FEZF2, FGF23, FGF8, FHOD3, FKBP14, FLAD1, FLII, FLVCR1, FLVCR2, FMC1, FOCAD, FOLH1, FOS, FOSB, FOSL1, SACK1A
Column: NIHMS1526297-supplement-2.pdf-12-FAM212B
Caption: I gene expression was also observed in this expanded cohort (Supplementary Figure 4d and **Supplementary Table 1**)

Genes (28): FOXD4L6, FOXJ3, FOXN4, FRAS1, FRMPD4, FSHR, FSIP1, FTSJ3, FUBP1, FUS, GABARAP, GABRA4, GAD2, GAGE1, GALNT13, GALNT6, GARNL3, GART, GATA2, GATM, GBA1, GCLM, GCNT7, GDAP2, GDPD2, GEM, GFPT1, GIPR
Column: NIHMS1526297-supplement-2.pdf-13-FOSL2
Caption: I gene expression was also observed in this expanded cohort (Supplementary Figure 4d and **Supplementary Table 1**)

Genes (27): GNL1, GNPDA2, GNRH1, GOLGA6L10, GOLGA8A, GOLGB1, GORASP2, GOSR1, GOT2, GPANK1, GPAT3, GPATCH2L, GPBP1L1, GPD1, GPR12, GPR143, GPR155, GPR183, GPR75, GPRC5D, GPS2, GREM1, GRHL2, GRHPR, GSDMB, GSN, GSTM5
Column: NIHMS1526297-supplement-2.pdf-14-GNE
Caption: I gene expression was also observed in this expanded cohort (Supplementary Figure 4d and **Supplementary Table 1**)

Genes (27): GTF2H2, GTF2H4, GTF2IRD1, GTF3C1, GUCY1A2, GUCY2C, GUCY2F, H1-2, H2AC12, H2AC13, H2BC17, H3C6, HAAO, HAND2, HAVCR1, HCRT, HDAC3, HDAC6, HDC, HELZ, HERC3, HGF, HIPK3, HLA-A, HLA-B, HLA-C, MACROH2A2
Column: NIHMS1526297-supplement-2.pdf-15-GSTZ1
Caption: I gene expression was also observed in this expanded cohort (Supplementary Figure 4d and **Supplementary Table 1**)

Genes (27): BPNT2, HLA-DMB, HLA-DQB1, HLA-F, HMG20B, HOOK3, HOPX, HOXB13, HR, HSD17B8, HSF4, HSPB7, HSPBAP1, HTN1, HTR7, HTRA2, IDH3B, IFNAR1, IFT27, IGF2, IGFBP3, IGSF10, IGSF9B, IK, IMMT, IMP3, IMPDH2
Column: NIHMS1526297-supplement-2.pdf-16-HLA-DMA
Caption: I gene expression was also observed in this expanded cohort (Supplementary Figure 4d and **Supplementary Table 1**)

Genes (28): CFAP92, INHBA, INTS13, INTS6L, IQCJ, IRF3, ISG20L2, ITFG2, ITGAM, ITGB1BP2, ITIH2, JUNB, KAT5, KCNA3, KCNA4, KCND3, KCNE3, KCNJ13, KCNK17, KCTD12, KCTD20, KDM1A, KDSR, KHDRBS2, KIF13B, KIRREL2, KL, KLB
Column: NIHMS1526297-supplement-2.pdf-17-ING4
Caption: I gene expression was also observed in this expanded cohort (Supplementary Figure 4d and **Supplementary Table 1**)

Genes (27): KLF8, KLHDC8B, KLHL42, KLK10, KLRC3, KRI1, KRTAP5-9, KRTCAP3, L1TD1, L3MBTL2, LAG3, LAMC3, LAMTOR2, LAS1L, LBHD1, LCK, LCMT1, LEMD3, LENG8, LEPROTL1, LGMN, LGSN, LHFPL5, LIG1, LIMA1, LIMD1, LIMS4
Column: NIHMS1526297-supplement-2.pdf-18-KLF6
Caption: I gene expression was also observed in this expanded cohort (Supplementary Figure 4d and **Supplementary Table 1**)

Genes (25): LMAN2L, LMNTD2, LONRF1, LOX, LPAR6, LPIN2, LPP, LRP2, LRP6, LRP8, LRRC15, LRRC25, LRRC27, LRRC49, LRRC56, LRRC8B, LRRN4, LRRN4CL, LSMEM2, LTA, LUC7L, LYG1, LYRM2, MAD2L1BP, MADCAM1
Column: NIHMS1526297-supplement-2.pdf-19-LINC01347
Caption: I gene expression was also observed in this expanded cohort (Supplementary Figure 4d and **Supplementary Table 1**)

Genes (27): MAGED4B, MAN1A1, MAP1A, MAP2K2, MAP3K21, MBTPS2, MCC, MCCC1, MCPH1, MDH1, MDP1, MED18, MED27, MEGF11, MEGF9, METTL17, METTL2B, MGAT5, MICA, MID2, MIEF1, MMP1, MMP13, MMS19, MOB1B, MON1B, SLC67A2
Column: NIHMS1526297-supplement-2.pdf-20-MAGEA4
Caption: I gene expression was also observed in this expanded cohort (Supplementary Figure 4d and **Supplementary Table 1**)

Genes (22): MRPL10, MRPL20, MRPL21, MRPL27, MRPS15, MRPS23, MRPS31, MRPS5, MSH5, MST1R, MTDH, MTERF2, MTFP1, MTMR9, MUC13, MYC, MYL5, MYLK3, MYO5B, NAA10, NACA, NADSYN1
Column: NIHMS1526297-supplement-2.pdf-21-MPP6
Caption: I gene expression was also observed in this expanded cohort (Supplementary Figure 4d and **Supplementary Table 1**)

Genes (27): MT-ND2, MT-ND4L, MT-ND5, NAPRT, NAPSA, NBAS, NBEAL2, NCAPD3, NCR3LG1, NDST2, NDUFB11, NDUFB9, NDUFS3, NECAP2, NEFM, NELL2, NEUROD1, NFATC2, NFKBIZ, NFYA, NHLH1, NID2, NINL, NIPAL4, NIPSNAP1, NKX2-8, NLN
Column: NIHMS1526297-supplement-2.pdf-22-NANOG
Caption: I gene expression was also observed in this expanded cohort (Supplementary Figure 4d and **Supplementary Table 1**)

Genes (26): NMU, NOMO2, NONO, NOP2, NPIPA1, NPIPA5, NPIPA7, NPIPA8, NPIPB15, NPIPB6, NPR2, NPRL2, NPW, NQO1, NR5A2, NRDC, NRG1, NRG4, NSUN3, NSUN4, NTAN1, NTPCR, NUBP1, NUBPL, NUDT2, NUP85
Column: NIHMS1526297-supplement-2.pdf-23-NMRK2
Caption: I gene expression was also observed in this expanded cohort (Supplementary Figure 4d and **Supplementary Table 1**)

Genes (28): NUP93, NVL, NXF2, NXF3, NXPE3, NXT1, OARD1, OGFR, OLAH, OR10AD1, OR2AK2, OR3A2, ORM1, ORMDL1, OSBPL10, OSGIN1, OSR1, OSTM1, OTOF, OTOL1, OTOR, OTUB2, OTULIN, OXSM, PAAF1, PABPN1, PAG1, PANX1
Column: NIHMS1526297-supplement-2.pdf-24-NUP88
Caption: I gene expression was also observed in this expanded cohort (Supplementary Figure 4d and **Supplementary Table 1**)

Genes (28): PARVB, PAX5, PAX6, PAX9, PCCA, PCDHB13, PCDHGA11, PCDHGA12, PCDHGA5, PCDHGB5, PCDHGB7, PCM1, PCYT1A, PDE9A, PDP2, PDRG1, PEAK1, PECAM1, PEF1, PET100, PFDN5, PGR, PHKA1, PIEZO2, PIGA, PIGW, PIH1D1, PIK3AP1
Column: NIHMS1526297-supplement-2.pdf-25-PARP16
Caption: I gene expression was also observed in this expanded cohort (Supplementary Figure 4d and **Supplementary Table 1**)

Genes (28): PIK3R4, PKD1L3, PKD2L1, PKHD1, PKP1, PLEKHA1, PLEKHB2, PLGLB1, PLXNB1, PNISR, POLG, POLH, POLR1A, POLR1C, POLR2G, POLRMT, POU1F1, PP2D1, PPFIBP1, PPIE, PPOX, PPP1R12B, PPP1R13L, PPP1R18, PPP2CA, PPP2R3B, PPP5C, PRDM4
Column: NIHMS1526297-supplement-2.pdf-26-PIK3R1
Caption: I gene expression was also observed in this expanded cohort (Supplementary Figure 4d and **Supplementary Table 1**)

Genes (27): PRICKLE4, PRKAA1, PRKAB1, PRKAR2A, PRKD2, PRKDC, PRL, PRMT7, PRMT8, PRODH, PROKR2, PRPF3, PRPF40B, PRPF6, PRPF8, PRR14, PRR3, PSMA7, PSMD13, PSMD4, PSME2, PSTK, PSTPIP1, PTCHD1, PTDSS1, PTK7, PTPN18
Column: NIHMS1526297-supplement-2.pdf-27-PRICKLE1
Caption: I gene expression was also observed in this expanded cohort (Supplementary Figure 4d and **Supplementary Table 1**)

Genes (25): PVR, PWP2, QRICH2, R3HCC1L, RAB26, RAB3GAP2, RAB3IL1, RAB3IP, RAD21L1, RAD51D, RAD9B, RAET1G, RAPH1, RASD2, RASGRP3, RBFOX1, RBM45, RBM6, RCAN1, RCL1, RDH5, REXO4, RFXANK, RGP1, RHOBTB3
Column: NIHMS1526297-supplement-2.pdf-28-PTRHD1
Caption: I gene expression was also observed in this expanded cohort (Supplementary Figure 4d and **Supplementary Table 1**)

Genes (26): RNASEH1, RNASEH2C, RNASET2, RNF130, RNF167, RNF17, RNF223, RNF8, RNFT2, ROBO2, RPIA, RPL10, RPL11, RPL13A, RPL18, RPL23, RPL24, RPL3, RPL31, RPL35A, RPL37, RPL37A, RPL38, RPL4, RPL6, RPL9
Column: NIHMS1526297-supplement-2.pdf-29-RHOH
Caption: I gene expression was also observed in this expanded cohort (Supplementary Figure 4d and **Supplementary Table 1**)

Genes (27): RPP21, RPS11, RPS14, RPS15A, RPS16, RPS27, RPS6KA3, RPS6KA6, RPS8, RRH, RRP8, RTL10, RUBCNL, RUFY1, RWDD2B, RYBP, SAG, SALL2, SAMD4A, SAT2, SAYSD1, SCARA3, SCEL, SCRN1, SCUBE2, SDE2, SDHA
Column: NIHMS1526297-supplement-2.pdf-30-RPN1
Caption: I gene expression was also observed in this expanded cohort (Supplementary Figure 4d and **Supplementary Table 1**)

Genes (27): SEC24A, SEC24D, SEC31B, SEMA3E, SENP2, SENP3, SERGEF, SERPINB8, SESTD1, SETD6, SETD7, SETMAR, SFI1, SFTPA2, SFXN1, SGCD, SGSH, SHE, SHISA2, SIPA1L1, SKAP2, SKIC2, SLC15A1, SLC22A16, SLC24A2, SLC25A15, SLC25A28
Column: NIHMS1526297-supplement-2.pdf-31-SDR42E1
Caption: I gene expression was also observed in this expanded cohort (Supplementary Figure 4d and **Supplementary Table 1**)

Genes (26): SLC27A3, SLC27A5, SLC2A2, SLC30A8, SLC35A3, SLC36A4, SLC38A1, SLC38A2, SLC44A1, SLC44A2, SLC44A4, SLC47A1, SLC5A4, SLC6A6, SLC7A1, SLC7A11, SLC7A3, SLC7A5, SLC8B1, SLTM, SMARCA4, SMCR8, SMG1, SMIM7, SMN1, SMPD1
Column: NIHMS1526297-supplement-2.pdf-32-SLC26A9
Caption: I gene expression was also observed in this expanded cohort (Supplementary Figure 4d and **Supplementary Table 1**)

Genes (28): ITPRID2, SNX19, SOAT1, SOCS7, SOST, SOX10, SPATA7, SPESP1, SPINK5, SPRED2, SPSB1, SPTLC3, SRGAP2, SRGAP2B, SRGAP2C, SRRM2, SRRT, SRSF5, SSH1, SSX7, STAT4, STYXL1, SUGP1, SULT1A3, SUPV3L1, SVBP, SYNPR, TACC1
Column: NIHMS1526297-supplement-2.pdf-33-SNRNP200
Caption: I gene expression was also observed in this expanded cohort (Supplementary Figure 4d and **Supplementary Table 1**)

Genes (27): CRIPTO, SPMIP8, TADA2A, TAF12, TAMM41, TARS2, TBC1D3C, TBC1D3K, TBC1D7, TBCD, TBX4, TC2N, TCF21, TCP11L1, TDO2, TDRD12, TEF, TEK, TGFBR3, TGFBRAP1, THADA, THAP4, THBS4, THOC1, THOC3, THSD1, THYN1
Column: NIHMS1526297-supplement-2.pdf-34-TACC2
Caption: I gene expression was also observed in this expanded cohort (Supplementary Figure 4d and **Supplementary Table 1**)

Genes (26): CATSPERH, TIMM23B, TIMM29, TINF2, TLR5, TM4SF4, TMC4, TMC5, TMC7, TMEM150B, TMEM176B, TMEM178A, TMEM192, TMEM216, TMEM217, TMEM221, TMEM239, TMEM245, TMEM255B, TMEM31, TMEM81, TMEM91, TMPRSS3, TNFAIP2, TNFSF4, TNNT2
Column: NIHMS1526297-supplement-2.pdf-35-TIMM10
Caption: I gene expression was also observed in this expanded cohort (Supplementary Figure 4d and **Supplementary Table 1**)

Genes (28): TPR, TPRX1, TRA2A, TRAF3IP3, TRHR, TRIM14, TRIM27, TRIM29, TRIM49D1, TRIM54, TRIM63, TRIM64B, TRIM66, TRNAU1AP, TRPC5, TRPC6, TRPC7, TSEN54, TSLP, TSNAXIP1, TSR1, TTC1, TTC12, TTC24, TTC31, TTC9C, TUBB, TUBGCP4
Column: NIHMS1526297-supplement-2.pdf-36-TPPP2
Caption: I gene expression was also observed in this expanded cohort (Supplementary Figure 4d and **Supplementary Table 1**)

Genes (27): BLTP3A, LOC102724594, TXNIP, TXNRD1, TYW1, UBAC1, UBASH3B, UBE2G2, UBE2L6, UBE3D, UBIAD1, UBQLNL, UCHL5, UIMC1, ULK2, UNC5B, UNC5D, UQCRHL, URB1, USP17L11, USP32, USP34, VARS2, VAX1, VEGFC, VENTX, VIRMA
Column: NIHMS1526297-supplement-2.pdf-37-TULP2
Caption: I gene expression was also observed in this expanded cohort (Supplementary Figure 4d and **Supplementary Table 1**)

Genes (28): TUT4, VPS13B, VPS33A, VPS52, VRTN, VSX1, VWF, WASHC1, WBP1, WDR19, WDR46, WDR53, WDR54, WDR70, WDR74, WNT3, WWTR1, XCL1, YIPF5, ZAR1, ZBTB3, ZBTB32, ZBTB9, ZC3HAV1L, ZCWPW1, ZDHHC9, ZFP2, ZFP3
Column: NIHMS1526297-supplement-2.pdf-38-VKORC1L1
Caption: I gene expression was also observed in this expanded cohort (Supplementary Figure 4d and **Supplementary Table 1**)

Genes (28): ZIC4, ZIC5, ZMYND15, ZNF114, ZNF133, ZNF141, ZNF165, ZNF208, ZNF211, ZNF251, ZNF30, ZNF366, ZNF429, ZNF559, ZNF568, ZNF587, ZNF619, ZNF638, ZNF652, ZNF655, ZNF676, ZNF688, ZNF691, ZNF714, ZNF750, ZNF835, ZNF839, ZNF845
Column: NIHMS1526297-supplement-2.pdf-39-ZFP42
Caption: I gene expression was also observed in this expanded cohort (Supplementary Figure 4d and **Supplementary Table 1**)

Genes (7): POLR1H, ZNHIT3, ZPLD1, ZSCAN10, ZSCAN9, ZSWIM3, ZYG11B
Column: NIHMS1526297-supplement-2.pdf-40-ZNF860
Caption: I gene expression was also observed in this expanded cohort (Supplementary Figure 4d and **Supplementary Table 1**)

Genes (29): ACAD11, ACAD8, ACSF2, AGO3, AKAP1, ATF3, ATP10B, ATP11A, ATP13A5, ATP2A2, ATP5F1A, ATP6V0A2, ATP7B, C3, C5, C5orf63, C6orf136, CA3, CASP1, CBL, CCS, CD34, CLYBL, COASY, COQ10A, COQ5, COX4I1, COX5A, MT-ATP8
Column: NIHMS1526297-supplement-2.pdf-41-Symbol
Caption: I gene expression was also observed in this expanded cohort (Supplementary Figure 4d and **Supplementary Table 1**)

Genes (28): ACAD11, ACAD8, ACSF2, AGO3, AKAP1, ATF3, ATP10B, ATP11A, ATP13A5, ATP2A2, ATP5F1A, ATP6V0A2, ATP7B, C3, C5, C5orf63, C6orf136, CA3, CASP1, CBL, CCS, CD34, CLYBL, COASY, COQ10A, COQ5, COX4I1, COX5A
Column: NIHMS1526297-supplement-2.pdf-41-Ensembl_ID
Caption: I gene expression was also observed in this expanded cohort (Supplementary Figure 4d and **Supplementary Table 1**)

Genes (31): COX7A2L, CYB5R2, DBT, DCXR, DHRS1, DMGDH, DNAJC11, DNAJC4, ECHS1, EGFR, EIF2AK3, FAM162A, FASTKD1, FLAD1, FOCAD, FOS, FOSL2, GATM, GCLM, GOT2, GRHPR, GSTZ1, HGF, HSD17B8, HTRA2, IDH3B, IMMT, LOX, LYRM2, MCCC1, MDH1
Column: NIHMS1526297-supplement-2.pdf-42-COX6B1
Caption: I gene expression was also observed in this expanded cohort (Supplementary Figure 4d and **Supplementary Table 1**)

Genes (30): COX7A2L, CYB5R2, DBT, DCXR, DHRS1, DMGDH, DNAJC11, DNAJC4, ECHS1, EGFR, EIF2AK3, FAM162A, FASTKD1, FLAD1, FOCAD, FOS, FOSL2, GATM, GCLM, GOT2, GRHPR, GSTZ1, HGF, HTRA2, IDH3B, IMMT, LOX, LYRM2, MCCC1, MDH1
Column: NIHMS1526297-supplement-2.pdf-42-ENSG00000126267
Caption: I gene expression was also observed in this expanded cohort (Supplementary Figure 4d and **Supplementary Table 1**)

Genes (31): MIEF1, MRPL10, MRPL20, MRPL21, MRPL27, MRPS15, MRPS23, MRPS31, MRPS5, MT-ND2, MT-ND4L, MT-ND5, MTERF2, MTFP1, MYC, NDUFB11, NDUFB9, NDUFS3, NIPSNAP1, NLN, NQO1, NSUN3, NSUN4, NTPCR, NUBPL, NUDT2, OXSM, PCCA, PDP2, PET100, PNISR
Column: NIHMS1526297-supplement-2.pdf-43-METTL17
Caption: I gene expression was also observed in this expanded cohort (Supplementary Figure 4d and **Supplementary Table 1**)

Genes (28): MIEF1, MRPL10, MRPL20, MRPL21, MRPL27, MRPS15, MRPS23, MRPS31, MRPS5, MTERF2, MTFP1, MYC, NDUFB11, NDUFB9, NDUFS3, NIPSNAP1, NLN, NQO1, NSUN3, NSUN4, NTPCR, NUBPL, NUDT2, OXSM, PCCA, PDP2, PET100, PNISR
Column: NIHMS1526297-supplement-2.pdf-43-ENSG00000165792
Caption: I gene expression was also observed in this expanded cohort (Supplementary Figure 4d and **Supplementary Table 1**)

Genes (23): POLRMT, PPOX, PRKAA1, PRODH, PSTK, RNASEH1, RPIA, RPL35A, RPS14, RPS15A, RUBCNL, SDHA, SFXN1, SLC25A15, SLC25A28, SUPV3L1, TAMM41, TARS2, TIMM10, TXNIP, TXNRD1, VARS2, VIRMA
Column: NIHMS1526297-supplement-2.pdf-44-POLG
Caption: I gene expression was also observed in this expanded cohort (Supplementary Figure 4d and **Supplementary Table 1**)

Genes (23): POLRMT, PPOX, PRKAA1, PRODH, PSTK, RNASEH1, RPIA, RPL35A, RPS14, RPS15A, RUBCNL, SDHA, SFXN1, SLC25A15, SLC25A28, SUPV3L1, TAFAZZIN, TAMM41, TARS2, TIMM10, TXNRD1, VARS2, VIRMA
Column: NIHMS1526297-supplement-2.pdf-44-ENSG00000140521
Caption: I gene expression was also observed in this expanded cohort (Supplementary Figure 4d and **Supplementary Table 1**)

Genes (29): ACAD11, ACAD8, ACSF2, AGO3, AKAP1, ATF3, ATP10B, ATP11A, ATP13A5, ATP2A2, ATP4A, ATP5F1A, ATP6V0A2, ATP6V1B1, ATP7B, C3, C5, C5orf63, C6orf136, CA3, CASP1, CBL, CCS, CD34, CLYBL, COASY, COQ10A, COQ5, COX4I1
Column: NIHMS1526297-supplement-2.pdf-45-Symbol; NIHMS1526297-supplement-2.pdf-45-Ensembl_gene_ID
Caption: I gene expression was also observed in this expanded cohort (Supplementary Figure 4d and **Supplementary Table 1**)

Genes (31): COX6B1, COX7A2L, CPT1B, CYB5R2, DBT, DCXR, DHRS1, DMGDH, DNAJC11, DNAJC4, ECHS1, EGFR, EIF2AK3, FAM162A, FASTKD1, FLAD1, FOCAD, FOS, FOSL2, GATM, GCLM, GOT2, GRHPR, GSTZ1, HGF, HSD17B8, HSPB7, HTRA2, IDH3B, IMMT, RUBCNL
Column: NIHMS1526297-supplement-2.pdf-46-COX5A; NIHMS1526297-supplement-2.pdf-46-ENSG00000178741
Caption: I gene expression was also observed in this expanded cohort (Supplementary Figure 4d and **Supplementary Table 1**)

Genes (31): LCK, LOX, LYRM2, MCCC1, MDH1, METTL17, MIEF1, MRPL10, MRPL20, MRPL21, MRPL27, MRPS15, MRPS23, MRPS31, MRPS5, MTERF2, MTFP1, MYC, NDUFB11, NDUFB9, NDUFS3, NIPSNAP1, NLN, NQO1, NSUN3, NSUN4, NTPCR, NUBPL, NUDT2, OSR1, OXSM
Column: NIHMS1526297-supplement-2.pdf-47-KIAA1429; NIHMS1526297-supplement-2.pdf-47-ENSG00000164944
Caption: I gene expression was also observed in this expanded cohort (Supplementary Figure 4d and **Supplementary Table 1**)

Genes (27): PDP2, PET100, PNISR, POLG, POLRMT, PPOX, PRKAA1, PRODH, PSTK, RNASEH1, RPIA, RPL35A, RPS14, RPS15A, SDHA, SFXN1, SLC25A15, SLC25A28, SPMIP8, SUPV3L1, TAMM41, TARS2, TIMM10, TXNIP, TXNRD1, UQCRHL, VARS2
Column: NIHMS1526297-supplement-2.pdf-48-PCCA
Caption: I gene expression was also observed in this expanded cohort (Supplementary Figure 4d and **Supplementary Table 1**)

Genes (27): PDP2, PET100, PNISR, POLG, POLRMT, PPOX, PRKAA1, PRODH, PSTK, RNASEH1, RPIA, RPL35A, RPS14, RPS15A, SDHA, SFXN1, SLC25A15, SLC25A28, SPMIP8, SUPV3L1, TAFAZZIN, TAMM41, TARS2, TIMM10, TXNRD1, UQCRHL, VARS2
Column: NIHMS1526297-supplement-2.pdf-48-ENSG00000175198
Caption: I gene expression was also observed in this expanded cohort (Supplementary Figure 4d and **Supplementary Table 1**)

Paper: PMC6813882
